Paper: PMC9899629
Gene lists read by software from the paper's tables and supplementary files (Rummagene). Names were converted to human gene symbols, whatever the organism studied; row order is not kept.

Column: CTM2-13-e1190.nxml--Unnamed_0
Caption: and YAP, alongside NF2's established role as an upstream regulator of the Hippo pathway, 2**1**  Lisa's analysis of NF2 knockout (KO) differentially expressed genesSTAT3SRPK2RELANR3C1YAP1FOSL2SMAD3JUNTEAD1TAL1
Genes (10): FOSL2 JUN NR3C1 RELA SMAD3 SRPK2 STAT3 TAL1 TEAD1 YAP1
